Paper: PMC8684407
Source: Rummagene, which extracts columns of genes from supplementary tables. Genes are given as human symbols even where the study used another organism, and not in the table's order.

Column: jir-14-6833.nxml--SNP_Function
Caption: hazard ratios and population attributable risks associated with the minor allele are listed in **Table 2**  The Association of Microalbuminuria with SNPs in 18 GenesRPL37P9CHPFYIPF5INTS10LPLKCNK7ZPR1ENSG00000226645ENSG00000236267APOA4IPO7P2GC16M056973
Genes (8): APOA5, ASIC4, CAMTA1, CETP, EHBP1L1, LPL, SPATA13, ZPR1

Column: jir-14-6833.nxml--Additional_SNPs_at_P_10
Genes (7): APOA4, CHPF, INTS10, KCNK7, LPL, YIPF5, ZPR1

Column: jir-14-6833.nxml--Gene_SNP
Genes (9): APOA5, ASIC4, BUD13, CAMTA1, CETP, EHBP1L1, LPL, SPATA13, ZPR1
